Paper: PMC11363128
Source: Rummagene, which extracts columns of genes from supplementary tables. Genes are given as human symbols even where the study used another organism, and not in the table's order.

Column: EPH-109-1492.nxml-TABLE_1-Gene; EPH-109-1492.nxml-TABLE_4-Unnamed_0
Genes (6): CRY2, BMAL1, NOS3, PER2, CLOCK, AKT1
